Paper: PMC6324028
Source: Rummagene, which extracts columns of genes from supplementary tables. Genes are given as human symbols even where the study used another organism, and not in the table's order.

Column: gky967.nxml--Retrieved_gene_symbol_s
Caption: species and protein or RNA on the disambiguation page that follows (Figure 2). Table **1**  Examples of realistic search terms successfully resolved by RNActANXA11EWSR1FUSPURASMN1SMNDC1TARDBP
Genes (7): ANXA11 EWSR1 FUS PURA SMN1 SMNDC1 TARDBP
